Paper: PMC11836325 (part 1 of 2)
Source: Rummagene, which extracts columns of genes from supplementary tables. Genes are given as human symbols even where the study used another organism, and not in the table's order.

Column: 41467_2025_56634_MOESM1_ESM.pdf-0-Unnamed_0
Genes (33): ALCAM BCL9L CCDC9B COL12A1 CTSC EDN1 EGFR EHD1 ERCC1 FSIP1 FZD4 IFFO2 KIFC3 LCAT MAFK MET MITF MT2A NXN PALM2AKAP2 PHLDA2 PIEZO1 PLK3 RND3 SEMA3C SGMS2 SMURF2 SSR3 TAP2 TBC1D23 TGFB2 TRNP1 UGCG

Column: 41467_2025_56634_MOESM1_ESM.pdf-0-Unnamed_1
Genes (34): ACTN1 ANKRD13A ARHGAP29 AXL BCAR3 CAV1 CCN1 CCND1 CDR2 DKK1 DUSP7 EPB41L2 ETS1 FOSL1 ITGA6 JUN KLC3 MB21D2 MPRIP MYH9 MYOF NABP1 PXDC1 RBMS2 SAMD4A SEMA7A SERPINE1 STARD13 TGM2 THBS1 TNFRSF12A UBASH3B UPP1 ZNHIT6

Column: 41467_2025_56634_MOESM1_ESM.pdf-0-Unnamed_2
Genes (34): ANLN ARHGEF28 C8orf58 CAV2 CCDC85B CCN2 CDC42EP1 COTL1 DIAPH3 DUSP1 DUSP14 EFEMP1 EMP1 EVA1A FLII GADD45A GPR39 INPP4B IRAK1 LATS2 LIMA1 MAFF MAP2K3 MAPKAPK3 MGLL NEDD4 NT5E PLK2 PPP1R15A PVR SBDS STOM TAGLN TFPI2

Column: 41467_2025_56634_MOESM1_ESM.pdf-0-Cell_Confluency
Genes (34): ADM AJUBA AMOTL2 ANKRD1 AVPI1 CCDC80 CD55 CDA CPA4 CRIM1 CTNNAL1 CYTH3 EPHA2 F3 FADS3 FSTL3 GADD45B GAS6 HBEGF IGFBP3 IRS1 LYPD1 MAP3K14 MICB OPHN1 PDLIM2 PHLDB2 PRKAG2 ROR1 TAF13 TENT5B TSC22D2 TXNDC5 WWC2

Column: 41467_2025_56634_MOESM1_ESM.pdf-4-symbol
Genes (6): TEAD1 TEAD2 TEAD3 TEAD4 WWTR1 YAP1

Column: 41467_2025_56634_MOESM1_ESM.pdf-6-Unnamed_0
Genes (9): AURKB CCND1 E2F1 EBNA1BP2 GEMIN5 MKI67 MYBBP1A SLC29A1 SRM

Column: 41467_2025_56634_MOESM3_ESM.xlsx-gene_tables_for_Fig1E_and_2G-Unnamed_1
Genes (2343): A2M AAAS AARS1 ABCA1 ABCB1 ABCB11 ABCC8 ABCE1 ABCF2 ABCG4 ABI1 ABL1 ABR ACACA ACE ACHE ACKR3 ACKR5 ACLY ACP1 ACRBP ACRV1 ACSL3 ACTC1 ACTL7B ACTN4 ACTR2 ACTR3 ACVR1B ACVR2A ACVRL1 ADA ADAD1 ADAM17 ADAM19 ADAM2 ADAM8 ADAMDEC1 ADAR ADCY6 ADCYAP1 ADD1 ADD3 ADGRA2 ADGRE1 ADGRL4 ADIPOR2 ADM ADORA2B ADRA2C ADRM1 AGER AGFG1 AGO4 AHCY AHNAK AHR AIFM3 AIMP2 AK1 AK2 AK3 AK4 AKAP12 AKAP13 AKAP4 AKR1B10 AKT1 AKT2 AKT3 ALCAM ALDH18A1 ALDH1A2 ALDH1A3 ALDOA ALDOB ALDOC ALMS1 ALOX12B ALOX15 ALS2 ALYREF AMACR AMBN AMMECR1 AMPD3 ANGPTL4 ANKH ANKZF1 ANLN ANO1 ANP32E ANXA1 ANXA10 ANXA2 ANXA4 AP3S1 APBB1 APC APEX1 APLNR APLP1 APOD APOL6 APP APRT AQP9 ARAP3 AREG ARF6 ARFGAP1 ARFGEF1 ARFIP2 ARG1 ARHGAP10 ARHGAP27 ARHGAP29 ARHGAP4 ARHGAP5 ARHGDIA ARHGDIG ARHGEF11 ARHGEF12 ARHGEF2 ARHGEF3 ARHGEF7 ARID5B ARL4A ARL6IP1 ARL8A ARPC5L ARPP21 ART3 ASB7 ASF1A ASF1B ASNS ATAD2 ATF3 ATF4 ATF6 ATG10 ATG4B ATP2A2 ATP2B1 ATP2C1 ATP4A ATP5MC1 ATP6V0D1 ATP6V1B1 ATP6V1D ATP7A AURKA AURKB AUTS2 AVL9 AVPR1A AXL B2M B3GALT6 B4GALNT2 B4GALT1 B4GALT5 BAG3 BAK1 BANF1 BANK1 BARD1 BATF BATF2 BATF3 BAX BCAM BCAN BCAP31 BCAR1 BCAT1 BCL10 BCL2 BCL2A1 BCL2L1 BCL2L10 BCL2L11 BCL2L2 BCL3 BCL6 BCR BDKRB1 BEST1 BGN BHLHE40 BID BIK BIN1 BIRC2 BIRC3 BIRC5 BMF BMP2 BMPR1B BMPR2 BNIP3L BOLA2 BPGM BRAF BRCA1 BRCA2 BRDT BRF2 BRMS1L BRS3 BST2 BTBD3 BTC BTG1 BTG2 BTG3 BUB1 BUB1B BUB3 BYSL C1QBP C1R C1S C2 C3AR1 C5 C5AR1 CA12 CA2 CAB39L CACNA1F CACNG1 CACYBP CAD CALCB CALCRL CALML5 CALR CAMK1D CAMK4 CANT1 CANX CAPG CAPN3 CAPN9 CAPZB CARTPT CASP1 CASP2 CASP3 CASP4 CASP6 CASP7 CASP8 CASP9 CAV1 CAVIN1 CAVIN3 CBL CBR4 CBX3 CBX5 CBX8 CCDC106 CCDC88A CCL11 CCL13 CCL17 CCL19 CCL2 CCL20 CCL22 CCL24 CCL4 CCL5 CCL7 CCN1 CCN2 CCN5 CCNA1 CCNA2 CCNB2 CCND1 CCND2 CCND3 CCNE1 CCNF CCNG1 CCNG2 CCNL1 CCNO CCP110 CCR1 CCR2 CCR4 CCR5 CCR7 CCR8 CCRL2 CCSER2 CCT2 CCT3 CCT4 CCT5 CCT6A CCT6B CCT7 CD14 CD1D CD2 CD207 CD247 CD274 CD28 CD2AP CD36 CD37 CD38 CD3D CD3E CD3G CD4 CD40 CD40LG CD44 CD47 CD48 CD55 CD69 CD7 CD70 CD74 CD79A CD79B CD80 CD81 CD82 CD83 CD86 CD8A CD8B CD9 CD96 CDA CDADC1 CDC20 CDC25A CDC25B CDC27 CDC42 CDC42BPA CDC42EP1 CDC42EP2 CDC42EP4 CDC42SE2 CDC45 CDC6 CDCA3 CDCA8 CDCP1 CDH16 CDK1 CDK2 CDK4 CDK5RAP2 CDKAL1 CDKN1A CDKN1B CDKN1C CDKN2A CDKN2C CDKN3 CEBPB CEBPD CEBPG CELSR2 CENPE CENPF CENPM CEP131 CEP192 CEP250 CEP57 CEP72 CETN2 CFB CFH CFHR2 CFLAR CFP CFTR CHAC1 CHEK1 CHEK2 CHFR CHGA CHRM4 CHRNG CHST2 CHST3 CIDEA CIITA CISH CIT CITED2 CKAP4 CKAP5 CKM CKS1B CKS2 CLASP1 CLCF1 CLDN16 CLDN8 CLEC4A CLEC5A CLGN CLIP1 CLIP2 CLNS1A CLPB CLPS CLSTN3 CLU CLVS1 CMKLR1 CMPK2 CMTR1 CNBP CNIH2 CNOT2 CNOT4 CNOT6 CNOT9 CNP CNTFR CNTRL CNTROB COCH COIL COL2A1 COL5A1 COL6A1 COPS5 COPZ2 COQ8A CORO1A COX17 COX5A CP CPA2 CPAP CPB1 CPE CPEB3 CREBBP CRISP2 CRLF2 CROT CRTAM CSE1L CSF1 CSF2 CSF2RA CSF2RB CSF3 CSF3R CSK CSNK1D CSNK2A2 CSRP2 CST7 CST8 CSTF2 CSTF3 CTCF CTH CTLA4 CTNNB1 CTPS1 CTSC CTSS CTSZ CTTN CUL1 CX3CL1 CXCL1 CXCL10 CXCL11 CXCL13 CXCL2 CXCL3 CXCL6 CXCL8 CXCL9 CXCR3 CXCR4 CXCR6 CXXC1 CYB5B CYBB CYC1 CYFIP1 CYLD CYP11B2 CYP39A1 CYP51A1 CYTH2 DAD1 DAP DAP3 DAPP1 DARS1 DBF4 DCBLD2 DCC DCK DCLRE1B DCN DCP1A DCP2 DCPS DCTN1 DCTN4 DCTPP1 DCX DDB1 DDB2 DDIT3 DDIT4 DDX10 DDX18 DDX21 DDX25 DDX39A DDX4 DDX60 DEGS1 DEK DENND5A DEPDC1 DFFA DGCR8 DGUOK DHCR24 DHCR7 DHFR DHRS3 DHX15 DHX58 DIABLO DIAPH3 DKC1 DLG1 DLGAP5 DLK2 DMC1 DMRT1 DNAJA1 DNAJA4 DNAJB4 DNAJB8 DNAJB9 DNAJC3 DNM1L DNMBP DNMT1 DNTT DOCK2 DOCK4 DONSON DPEP3 DPP4 DPYD DPYSL4 DRAM1 DRC1 DSCC1 DST DTNA DTNB DUSP1 DUSP2 DUSP4 DUSP5 DUSP6 DUT DYNC1H1 DYNLL2 DYRK3 E2F8 EBI3 EBP ECM1 ECT2 EDAR EDC4 EDEM1 EDF1 EDN1 EDN2 EED EEF1AKMT1 EEF1B2 EEF1E1 EEF2 EFHD1 EFNA1 EFNA3 EGF EGFR EGLN3 EGR1 EGR2 EGR3 EHD1 EIF1 EIF1AX EIF1B EIF2AK2 EIF2AK3 EIF2S1 EIF2S2 EIF3A EIF3B EIF3D EIF3J EIF4A1 EIF4A2 EIF4A3 EIF4E EIF4E3 EIF4EBP1 EIF4G1 EIF4G2 EIF4G3 EIF4H EIF5A ELANE ELF1 ELF4 ELL ELOA ELOVL3 ELOVL5 ELOVL6 ELP4 EMP1 EMP3 ENG ENO1 ENO2 ENO3 ENPP1 ENTPD7 EOMES EPB41 EPB41L2 EPB41L3 EPHA5 EPHB2 EPRS1 EPSTI1 ERBB2 ERBB3 ERCC1 ERCC2 ERCC3 ERCC4 ERCC5 ERCC8 EREG ERH ERO1A ERRFI1 ESPL1 ETF1 ETFBKMT ETS1 ETS2 ETV1 ETV4 ETV5 EVI5 EXOC2 EXOSC1 EXOSC10 EXOSC2 EXOSC4 EXOSC5 EXOSC7 EXOSC8 EXOSC9 EXT1 EZH2 EZR F13A1 F2 F2R F2RL1 F2RL2 F3 FADS1 FADS2 FAH FAM120A FAM162A FARP1 FARSA FAS FASLG FASTKD4 FBL FBP1 FBXO4 FBXO5 FCER1G FCGR1A FCGR2B FDXR FEN1 FEZ1 FFAR2 FGD4 FGD6 FGF16 FGF22 FGF9 FGFR3 FGGY FGL2 FGR FJX1 FKBP14 FKBP2 FLNA FLNB FLT3LG FLT4 FOS FOSB FOSL1 FOSL2 FOXA2 FOXO1 FOXO3 FPR1 FSCN1 FSHB FUCA1 FURIN FUS FUT4 FYB1 FZD5 G0S2 G3BP1 G6PC2 G6PD GAA GABARAPL1 GABBR1 GABRA3 GAD1 GADD45A GADD45B GADD45G GALK1 GALM GALNT1 GALNT3 GAMT GAPDH GAPDHS GATA1 GBE1 GBP2 GBP4 GBP6 GCG GCH1 GCK GCLC GCNT1 GCNT2 GDNF GEM GEMIN4 GFI1 GFPT2 GGA2 GINS1 GINS3 GINS4 GLA GLIPR2 GLMN GLO1 GLRX GMCL1 GMPR GMPR2 GMPS GNA15 GNAI3 GNG11 GNL3 GOSR2 GOT1 GOT2 GP1BA GP2 GPC1 GPC3 GPC4 GPI GPNMB GPR132 GPR18 GPR183 GPR19 GPR3 GPR65 GPR83 GPRC5B GPRC5C GPX1 GPX3 GPX4 GRB2 GRHPR GRID2 GRM8 GRWD1 GSDME GSG1 GSK3B GSN GSPT1 GSR GSTM1 GSTM3 GSTO1 GTF2A2 GTF2B GTF2F1 GTF2H1 GTF2H3 GTF2H5 GTF3C5 GUCY1A1 GUCY1B1 GUCY2D GUK1 GYPC GYS1 GZMA GZMB H1-0 H1-6 H2AX H2AZ1 H2BC3 HACL2 HAS1 HAS2 HAX1 HBEGF HBZ HCLS1 HDAC2 HDAC6 HDAC9 HDDC2 HDGF HDLBP HELLS HELZ2 HERC6 HERPUD1 HES1 HEXA HGF HIF1A HIPK2 HK1 HK2 HKDC1 HLA-A HLA-B HLA-C HLA-DMA HLA-DMB HLA-DOA HLA-DOB HLA-DQA1 HLA-DRA HLA-DRB1 HLA-E HLA-G HMBS HMGA1 HMGB2 HMGB3 HMGCR HMGCS1 HMMR HMOX1 HNF1A HNRNPA1 HNRNPA2B1 HNRNPA3 HNRNPC HNRNPD HNRNPR HNRNPU HOOK3 HOPX HOXB1 HOXB9 HOXD11 HPN HPRT1 HRH1 HS3ST1 HSD11B1 HSD11B2 HSP90AB1 HSP90B1 HSPA1L HSPA2 HSPA4 HSPA4L HSPA5 HSPA9 HSPB1 HSPD1 HSPE1 HTR1B HTR1D HTR5A HUS1 HUWE1 HYCC2 HYOU1 IAPP IARS1 ICAM1 ICAM4 ICOS ICOSLG ID2 IDE IDH1 IDI1 IDO1 IDS IDUA IER2 IER3 IER5 IFI27 IFI30 IFI35 IFI44 IFI44L IFIH1 IFIT1 IFIT2 IFIT3 IFITM1 IFITM2 IFITM3 IFNAR1 IFNAR2 IFNB1 IFNG IFNGR1 IFNGR2 IFRD1 IFT88 IGF1R IGF2 IGF2R IGFBP1 IGFBP2 IGFBP3 IGFBP5 IGFBP6 IGSF6 IKBKB IKZF1 IKZF2 IKZF4 IL10 IL10RA IL10RB IL11 IL12A IL12B IL12RB1 IL12RB2 IL13 IL13RA1 IL13RA2 IL15 IL15RA IL16 IL17RA IL17RB IL18 IL18BP IL18R1 IL18RAP IL1A IL1B IL1R1 IL1R2 IL2 IL23A IL27RA IL2RA IL2RB IL2RG IL33 IL33R IL36R IL3RA IL4 IL4R IL5 IL6 IL6ST IL7 IL7R IL9 IL9R ILF2 ILF3 IMMT IMP3 IMP4 IMPDH2 INCENP ING3 INHA INHBA INHBB INHBE INS INSIG1 INSL5 INSM1 IP6K1 IPO4 IPO7 IRAK2 IRF1 IRF2 IRF4 IRF5 IRF6 IRF7 IRF8 IRF9 IRS2 IRS4 ISG15 ISG20 ISL1 ISOC1 ITGA2 ITGA4 ITGA5 ITGA6 ITGAE ITGAL ITGAV ITGB1BP2 ITGB2 ITGB3 ITGB7 ITGB8 ITGBL1 ITIH3 ITIH5 ITK ITPA ITSN1 JAG1 JAK2 JAM3 JMJD6 JPT1 JUN JUNB JUP KARS1 KATNA1 KATNB1 KCNA3 KCND1 KCNE2 KCNJ2 KCNMB1 KCNMB2 KCNN1 KCNN4 KCNQ2 KDELR3 KDM3A KDM6B KHSRP KIF11 KIF15 KIF18B KIF1B KIF20B KIF22 KIF23 KIF2C KIF3B KIF3C KIF4A KIF5A KIF5B KIF5C KIFAP3 KLC1 KLF10 KLF2 KLF4 KLF6 KLF7 KLF9 KLHDC8A KLHL24 KLK7 KLK8 KLRD1 KLRK1 KMT2D KNTC1 KPNA2 KPNB1 KPTN KRT1 KRT13 KRT15 KRT18 KRT4 KRT5 KYNU LALBA LAMB3 LAMP3 LAP3 LAPTM5 LARGE1 LAS1L LAT2 LATS1 LATS2 LBR LCK LCLAT1 LCP1 LCP2 LDHA LDHC LDLR LEF1 LEPR LFNG LGALS3 LGALS3BP LGALS7 LGMN LIF LIG1 LITAF LLGL1 LMNA LMNB1 LMO2 LOX LPAR1 LPAR6 LPIN1 LRIG1 LRPPRC LRRC8C LTA LTA4H LTB LTBR LUC7L3 LUM LXN LY6E LY75 LY86 LY96 LYAR LYN LYPD3 LYSMD2 M6PR MACROH2A2 MAD2L1 MADD MAFB MAFF MAGIX MALL MAP1S MAP2K3 MAP3K1 MAP3K11 MAP3K6 MAP3K7 MAP3K8 MAP4K1 MAP6 MAP7 MAPKAPK2 MAPRE1 MARCHF1 MARCKS MARCO MARK4 MAST2 MAST3 MBL2 MCL1 MCM2 MCM3 MCM4 MCM5 MCM6 MCM7 ME1 MEFV MELK MEP1A MEP1B MET MFSD6 MGMT MID1 MID1IP1 MIF MKI67 MLH1 MLLT10 MLLT11 MMD MMP10 MMP11 MMP14 MMP2 MMP9 MMS22L MOV10 MPC2 MPG MPHOSPH10 MPZL2 MRE11 MRPL23 MRPL3 MRPL40 MRPL9 MRPS18B MRTO4 MSC MSH2 MSH5 MSR1 MT1E MT2A MTHFD2 MTHFD2L MTHFR MTIF2 MTMR10 MTNR1A MTOR MTREX MUC1 MVB12A MVP MX1 MX2 MXD1 MXD3 MXI1 MYBBP1A MYBL2 MYC MYCN MYD88 MYH10 MYH7 MYH9 MYO15A MYO1C MYO1E MYO9B MYOT NAA11 NAA38 NABP1 NAGK NAMPT NAP1L1 NAP1L2 NASP NBN NCAN NCAPD2 NCAPH NCBP1 NCBP2 NCF4 NCK1 NCK2 NCOA3 NCOA7 NCR1 NCS1 NDC80 NDP NDRG1 NDST1 NDST2 NDUFAB1 NDUFAF4 NEDD4L NEDD9 NEFH NEK2 NELFB NELFCD NELFE NET1 NEUROD1 NEUROG3 NF1 NF2 NFAT5 NFE2L2 NFIL3 NFKB1 NFKB2 NFKBIA NFKBIB NFKBIE NFKBIZ NFX1 NFYA NFYB NFYC NGB NGF NHERF1 NHP2 NIBAN1 NIN NINJ1 NIP7 NKX2-2 NKX6-1 NLRC5 NLRP3 NME1 NME3 NME4 NMI NMT1 NMUR1 NOC4L NOCT NOD1 NOD2 NOLC1 NOP14 NOP16 NOP2 NOP56 NOS1 NOS2 NOTCH2 NPFFR2 NPHP1 NPHS1 NPM1 NPY4R NPY5R NR0B2 NR1H4 NR3C1 NR4A1 NR4A2 NR4A3 NR6A1 NRIP2 NRP1 NT5C NT5C3A NT5E NTF3 NUB1 NUDT11 NUDT21 NUDT9 NUFIP1 NUMA1 NUP107 NUP153 NUP205 NUP93 NUPR1 NUSAP1 OAS1 OAS2 OAS3 OASL OAZ3 ODC1 ODF1 OGFR OLR1 OPHN1 OPRK1 ORC2 ORC6 OSM OSMR OXT P2RX4 P2RX6 P2RX7 P2RY14 P2RY2 P2RY4 P4HA1 P4HA2 PA2G4 PABPC1 PABPC4 PACRG PAFAH1B1 PAICS PAIP1 PAK1 PAK3 PALLD PAM PAN2 PANX1 PAPOLB PARN PARP12 PARP14 PARP2 PARP9 PAX3 PAX4 PAX6 PCBP1 PCDH7 PCDHB1 PCGF5 PCK1 PCM1 PCNA PCNT PCP4 PCSK1 PCSK1N PCSK2 PCSK4 PDAP1 PDCD1 PDCD1LG2 PDCD2L PDCD4 PDE4B PDE6B PDE6G PDGFB PDGFC PDGFRB PDHA2 PDIA5 PDIA6 PDK1 PDK2 PDK3 PDLIM5 PDPN PDS5B PDX1 PEA15 PEBP1 PECAM1 PEG3 PELI1 PENK PER1 PF4 PFKFB3 PFKL PFKP PGAM2 PGF PGM1 PGM2 PGS1 PHB1 PHB2 PHF5A PHF7 PHGDH PHKG1 PHKG2 PHLDA1 PHLDA2 PHTF2 PIAS2 PIF1 PIGR PIK3R3 PIK3R5 PIM1 PITPNB PKD2 PKLR PKP1 PLA2G2A PLA2G4A PLAC8 PLAG1 PLAGL1 PLAT PLAU PLAUR PLCB2 PLEC PLEK PLEK2 PLEKHG2 PLIN2 PLK1 PLK2 PLK4 PLOD2 PLPP1 PLPP3 PLPPR4 PLSCR1 PLVAP PMAIP1 PMEPA1 PML PMS2 PNMT PNN PNO1 PNP PNPT1 PNRC1 POLA1 POLA2 POLB POLD1 POLD2 POLD3 POLD4 POLE POLE3 POLE4 POLH POLL POLR1C POLR1D POLR1H POLR2A POLR2C POLR2D POLR2E POLR2F POLR2G POLR2H POLR2I POLR2J POLR2K POLR3C POLR3G POLR3GL POM121 POMC POP4 POP7 POU2F1 PPA1 PPAN PPARGC1A PPBP PPFIA4 PPIA PPM1D PPM1G PPP1R15A PPP1R3C PPP1R8 PPP2R5B PPP3R1 PPP4R2 PPRC1 PPT1 PRAF2 PRC1 PRDM1 PRDX1 PRDX3 PRDX4 PRDX5 PREB PRELID3B PREX1 PRF1 PRIM1 PRIM2 PRKAR2A PRKCA PRKCB PRKCG PRKCH PRKDC PRKG2 PRKN PRM2 PRMT3 PRNP PROCR PRODH PROK2 PROP1 PRPF31 PRPS1 PRPS2 PRRX1 PSAT1 PSEN1 PSEN2 PSIP1 PSMA1 PSMA2 PSMA3 PSMA4 PSMA6 PSMA7 PSMB10 PSMB2 PSMB3 PSMB5 PSMB8 PSMB9 PSMC2 PSMC3IP PSMC4 PSMC6 PSMD1 PSMD12 PSMD13 PSMD14 PSMD3 PSMD7 PSMD8 PSME1 PSME2 PSME3 PSMG1 PSPH PTAFR PTBP2 PTCD2 PTCH1 PTGER2 PTGER4 PTGES3 PTGFR PTGIR PTGS2 PTH1R PTK2 PTPN1 PTPN11 PTPN2 PTPN6 PTPRC PTPRE PTPRJ PTPRR PTRH2 PTTG1 PTX3 PUS1 PVR PWP1 PXN PYGM QDPR RAB1A RAB3GAP1 RABEPK RABGAP1 RABGAP1L RACGAP1 RACK1 RAD1 RAD17 RAD21 RAD23B RAD50 RAD51 RAD51AP1 RAD51C RAD52 RAE1 RAF1 RALA RALBP1 RAN RANBP1 RANBP9 RAPGEF5 RAPGEF6 RARA RARS1 RASA1 RASA2 RASAL2 RASGRP1 RBBP7 RBCK1 RBM4 RBP4 RBPJ RBX1 RCAN1 RCL1 RDH11 REG1A REL RELA RELB RELN RETN RETSAT REV3L RFC1 RFC2 RFC3 RFC4 RFC5 RGS1 RGS11 RGS16 RHOB RHOF RHOG RHOH RHOT2 RIBC2 RICTOR RIGI RIPK1 RIPK2 RIT1 RNASEH2A RNASEL RNF144B RNF19B RNF213 RNF31 RNH1 RNMT RNPS1 ROCK1 RORA ROS1 RPA1 RPA2 RPA3 RPL14 RPL18 RPL22 RPL34 RPL39 RPL39L RPL3L RPL6 RPL9 RPLP0 RPN1 RPS10 RPS14 RPS19 RPS2 RPS3 RPS3A RPS5 RPS6 RPS9 RRAGD RRM1 RRM2 RRM2B RRP12 RRP9 RSAD2 RSL1D1 RTP4 RUVBL2 RYR1 RYR2 S100A1 S100A4 SAC3D1 SAMD9 SAMD9L SAMHD1 SAP30 SASS6 SAT1 SATB1 SC5D SCARB1 SCARF1 SCD SCG3 SCG5 SCGB1A1 SCGN SCN10A SCN1B SCN9A SDAD1 SDC2 SDC3 SDC4 SDCBP SDCCAG8 SDF2L1 SEC11A SEC31A SEC61A1 SECTM1 SELE SELENBP1 SELENOP SELENOS SELL SELP SEMA3B SEMA4D SEPTIN4 SEPTIN9 SERBP1 SERP1 SERPINA10 SERPINA3 SERPINB2 SERPINB6 SERPINB8 SERPINC1 SERPINE1 SERPING1 SERPINH1 SET SF3A1 SF3A3 SF3B3 SGK1 SGMS2 SH3BGRL2 SHC1 SHE SHMT1 SHMT2 SHOX2 SHROOM1 SHROOM2 SIAH2 SIDT1 SIK1 SIRT1 SKAP2 SKIC3 SKIL SLA SLAMF1 SLAMF7 SLBP SLC11A2 SLC12A2 SLC12A3 SLC16A6 SLC16A7 SLC19A1 SLC1A2 SLC1A4 SLC1A5 SLC20A1 SLC25A1 SLC25A23 SLC25A28 SLC25A3 SLC28A2 SLC29A2 SLC29A3 SLC2A1 SLC2A2 SLC2A3 SLC2A5 SLC2A6 SLC30A3 SLC30A5 SLC31A1 SLC31A2 SLC37A4 SLC38A3 SLC39A8 SLC4A4 SLC5A5 SLC6A14 SLC6A3 SLC6A6 SLC7A1 SLC7A11 SLC7A2 SLC7A5 SLPI SMAD3 SMAD5 SMAD7 SMARCC1 SMC1A SMC3 SMC4 SMC6 SMPDL3A SMPX SNAP25 SNAP91 SNAPC4 SNAPC5 SNCB SNN SNRPA SNRPA1 SNRPB SNRPB2 SNRPD1 SNRPD2 SNRPD3 SNRPG SNX14 SNX9 SOCS1 SOCS2 SOCS3 SOCS5 SOD1 SOD2 SORBS2 SORD SOX10 SOX9 SP110 SPAG5 SPARCL1 SPATA6 SPC24 SPC25 SPCS1 SPCS3 SPHK1 SPHK2 SPI1 SPMAP2 SPON1 SPP1 SPPL2A SPRED2 SPRR3 SPRY2 SPRY4 SPSB1 SPTAN1 SPTBN1 SPTBN2 SQLE SQSTM1 SRD5A1 SRGN SRI SRM SRP14 SRP9 SRPK1 SRPRA SRPRB SRPX SRSF1 SRSF2 SRSF3 SRSF6 SRSF7 SSB SSBP1 SSH2 SSPN SSR1 SSRP1 SST SSTR4 ST3GAL4 ST3GAL5 ST6GAL1 ST8SIA4 STAB1 STAG1 STAG3 STAM2 STARD4 STARD7 STAT1 STAT2 STAT3 STAT4 STAT5A STAU1 STBD1 STC1 STC2 STIP1 STK38L STMN1 STRBP STRN STX3 STXBP1 SULT2B1 SUN2 SUPT4H1 SUPT5H SUPV3L1 SURF1 SUV39H1 SWAP70 SYCP1 SYNCRIP SYNGR2 SYNPO SYT11 SYT13 SYTL2 TACC3 TACR1 TACR3 TAF10 TAF12 TAF13 TAF1C TAF6 TAF9 TALDO1 TANK TAOK2 TAP1 TAP2 TAPBP TARBP2 TARDBP TARS1 TAS2R4 TATDN2 TBCD TBK1 TCEA1 TCF19 TCF7L1 TCL1A TCOF1 TCP1 TCP11 TDRD7 TEKT2 TENM2 TENT5A TENT5C TES TEX15 TFAP2B TFB2M TFCP2L1 TFDP1 TFF2 TFPI TFRC TG TGFB1 TGFB2 TGFB3 TGFBI TGFBR3 TGIF1 TGM1 TGM2 THNSL2 THRB THY1 TIAM1 TIMELESS TIMP1 TIMP2 TIMP3 TIPARP TIPIN TK1 TK2 TKTL1 TLE4 TLK1 TLR1 TLR2 TLR3 TLR6 TLR7 TLR8 TLX1 TM7SF2 TMED2 TMEM100 TMEM140 TMEM158 TMEM176A TMEM176B TMEM45A TMEM97 TMPO TMT1B TNC TNF TNFAIP2 TNFAIP3 TNFAIP6 TNFAIP8 TNFRSF12A TNFRSF18 TNFRSF1A TNFRSF1B TNFRSF21 TNFRSF4 TNFRSF8 TNFRSF9 TNFSF10 TNFSF11 TNFSF15 TNFSF9 TNIP1 TNIP2 TNNI3 TNNT2 TNP1 TNP2 TOMM40 TOMM70 TOP2A TOPBP1 TOR1AIP2 TOR1B TP53 TPBG TPD52 TPH1 TPI1 TPST2 TPX2 TRA2B TRAF1 TRAF2 TRAFD1 TRAT1 TRIB1 TRIB2 TRIB3 TRIM14 TRIM21 TRIM25 TRIM26 TRIM28 TRIM5 TRIO TRIP10 TRIP13 TSC1 TSC22D1 TSG101 TSHB TSN TSPAN1 TSPAN13 TSPAN7 TSPO TSPYL2 TSSK2 TTC39B TTK TUBA3C TUBA4A TUBB TUBB2A TUBD1 TUBG1 TUBGCP2 TUBGCP3 TUBGCP5 TUBGCP6 TUFM TULP2 TWSG1 TXNIP TXNL4A TXNRD1 TYK2 TYMS U2AF1 UBA2 UBA7 UBE2D1 UBE2D3 UBE2E1 UBE2L3 UBE2L6 UBE2N UBE2S UBE2T UBR7 UCHL5 UCK2 UFM1 UGP2 UGT2B17 UMPS UNG UPF3B UPK3B UPP1 USH1C USO1 USP1 USP11 USP12 USP18 UTP20 UXT VAMP5 VAMP8 VBP1 VCAM1 VCL VDAC1 VDAC2 VDAC3 VDR VEGFA VHL VIP VLDLR VPREB1 VPS28 VPS37B VPS37D VPS50 VWA5A WARS1 WAS WASF1 WASF2 WASL WDR33 WDR43 WDR74 WDR90 WEE1 WFS1 WIPI1 WLS WNT16 WNT7A WSB1 XAF1 XBP1 XCL1 XIAP XPC XPNPEP1 XPO1 XPOT XRCC6 YBX2 YIF1A YKT6 YPEL1 YRDC YWHAE YWHAQ YWHAZ ZAP70 ZBP1 ZBTB10 ZBTB16 ZBTB17 ZC2HC1C ZC3H12A ZC3H14 ZFP36 ZNF112 ZNF277 ZNF292 ZNF639 ZNF707 ZNFX1 ZNRF4 ZPBP ZW10 ZWINT

Column: 41467_2025_56634_MOESM5_ESM.xlsx-transvar_variant_id_AFs_selecte-Unnamed_2
Genes (255): ACTN1 ADM AJUBA AKT1 AKT2 AKT3 ALCAM AMOTL2 ANKRD1 ANKRD13A ARHGAP29 ARRB1 ATF2 ATF4 AXL BCAR3 BCL9L BDNF CACNA1A CACNA1C CACNA1D CACNA1E CACNA1G CACNA1H CACNA1I CACNA1S CACNA2D2 CACNA2D3 CACNA2D4 CACNB1 CACNB2 CACNB3 CACNB4 CACNG1 CACNG2 CACNG4 CACNG5 CACNG6 CACNG7 CACNG8 CCDC80 CCDC85B CCN1 CCND1 CD55 CDA CDC25B CDC42 CDR2 CHP2 CHUK COTL1 CRIM1 CRK CRKL CTSC DDIT3 DIAPH3 DKK1 DUSP10 DUSP14 DUSP16 DUSP2 DUSP3 DUSP6 DUSP7 DUSP8 ECSIT EFEMP1 EHD1 ELK4 EMP1 EPHA2 EPHA4 ERCC1 ETS1 ETV4 ETV5 EVA1A F3 FADS3 FAS FASLG FGF12 FGF14 FGF19 FGF21 FGF23 FGF4 FGF6 FGF7 FGFR2 FGFR3 FLII FLNB FOS FSIP1 FZD4 GADD45A GADD45B GAS6 GPR39 GRB2 HRAS HSPA2 HSPA6 HSPA8 HYI IFFO2 IL1A IL1R1 IL1R2 IRS1 ITGA6 JMJD7-PLA2G4B JUN KIFC3 KLC3 KRAS LATS2 LCAT LIMA1 LYPD1 MAP2K1 MAP2K3 MAP2K4 MAP2K5 MAP2K7 MAP3K11 MAP3K12 MAP3K13 MAP3K14 MAP3K2 MAP3K20 MAP3K3 MAP3K6 MAP3K8 MAP4K1 MAP4K2 MAP4K3 MAP4K4 MAPK11 MAPK12 MAPK3 MAPK7 MAPK8 MAPK8IP1 MAPK8IP2 MAPK8IP3 MAPKAPK2 MAPKAPK3 MAPKAPK5 MAPT MAX MB21D2 MECOM MGLL MITF MKNK1 MKNK2 MPRIP MRAS MYH9 MYOF NABP1 NEDD4 NF1 NFATC2 NFATC4 NFKB2 NGF NLK NR4A1 NRAS NTF3 NTRK1 NXN PAK1 PAK2 PDGFB PHLDB2 PIEZO1 PLA2G2E PLA2G2F PLA2G3 PLA2G4A PLA2G4E PLA2G5 PLA2G6 PLK3 PPM1A PPM1B PPP1R15A PPP3CB PPP5C PRKACA PRKACB PRKCA PRKCB PRKCG PTPN5 PTPN7 PTPRR RAC2 RAF1 RAP1A RASA2 RASGRF1 RASGRP1 RASGRP2 RASGRP3 RASGRP4 RBMS2 RELA RELB RND3 ROR1 RPS6KA1 RPS6KA4 RPS6KA5 RRAS RRAS2 SAMD4A SEMA7A SMURF2 SOS1 SOS2 SPRY2 SSR3 STARD13 STK4 STMN1 TAB1 TAF13 TAGLN TAOK1 TAOK2 TAOK3 TEAD1 TEAD2 TEAD4 TGFB1 TGFB2 TGFB3 TGFBR2 TGM2 THBS1 TNFRSF1A TP53 TRAF6 TSC22D2 UBASH3B WWTR1 YAP1 ZNHIT6
